Gene lists read by software from the paper's tables and supplementary files (Rummagene). Names were converted to human gene symbols, whatever the organism studied; row order is not kept.

Genes (1301): SEC61B, MYDGF, SEC23B, ACP5, AGRN, PSMB6, NECTIN4, CTHRC1, ITGB4, PYCARD, FBP1, HEXA, CYB5A, UAP1, WTAP, NOB1, SERINC1, C1R, MT-CYB, CRTAP, OS9, ERV3-1, DGAT1, DNAJC7, KRT8, PDHX, NBN, FNTA, BSPRY, THAP11, PRDX4, DYNLL1, EIF3M, TERF2IP, UBE2L3, BCL3, DGCR6L, ASAP1, PSMA3, RND3, FCGRT, SGCE, TANK, TPD52L2, DLX5, COL9A2, FGF2, HSD17B10, PCYOX1, ERGIC2, GSTO1, MYC, CST3, CSDE1, C1GALT1, CDC50A, PRRX1, SFRP1, COL16A1, SCARA3, DEGS2, G3BP1, MCFD2, ARID5B, LLGL2, ATP13A1, RPS4X, DUSP2, ERBB3, EFEMP1, SLC50A1, RPL36AL, IL11RA, SSR1, EXOSC4, LRRC8D, GTF3C5, BEX3, CA9, MAGED1, SOX9, KRT81, SMOC1, AMPD2, GGH, DRG1, CHPF, PRNP, SQLE, PLAAT4, CA12, JUNB, P4HA1, DNM1L, ANGPT1, GPAA1, SPON2, STARD10, NDUFC2, YBX3, PDLIM5, COMP, EXTL1, ABHD11, RASIP1, LGALS3, NME3, MPC2, NOL4L, FASTK, DPM2, TPM3, MAGEC2, HGSNAT, PTK2, EBPL, SOD2, LPIN3, GLB1, GNB1, EPHB4, TSPAN15, ZBTB10, ETNK2, TMEM176B, ARL4A, RAB2A, PARP1, TSPAN3, SLC12A2, SMIM22, PTMS, SENP5, COPZ2, TUBA1A, PSMD8, BCAM, GNG12, MAF1, TMSB4X, LTBR, BID, FTO, CHRM3, UTP23, DSP, PSMA6, SOX5, LRP1, DENND1B, EFHD1, ACSL1, GJA1, UGCG, ARRDC1, ZMYND11, ADAMTS1, TMEM70, TINCR, UFM1, CYSTM1, FKBP1A, ATP5MF, ADISSP, ZNF638, ANXA3, RPL22L1, BLVRA, ZNF292, TMED2, ATP6V1E1, SLC20A2, SNRPD2, P3H1, PLBD1, SMIM29, CALB2, SAP30, EHD2, AZIN1, CENPX, TM4SF1, NUCB1, SPDEF, SENP6, NUCKS1, NFKBIA, PRKAG1, CBR1, ELF5, EEF1A1, ALDH18A1, TPM2, MRPS6, MYL12B, DUS1L, MAPK13, NUPR1, GDF15, ANKRD30A, CRB3, THBS1, NR4A1, SLC25A5, PSMC3, COL12A1, SESN3, SSNA1, ATRN, POLR2B, MARCKS, NAPRT, C8orf33, TNFRSF1A, PSMC6, UCP2, CAV1, B2M, FOXO3, CCDC88A, METRN, EXT2, PSMG3, SMIM14, NT5DC2, DSC2, FBXO2, ETNK1, TMSB10, UFC1, BTF3, C1orf35, ANXA1, RAB18, PQBP1, DCAF13, VIM, COX7B, RPL32, MUC2, RPL13, MIEN1, A2M, SDC4, ADCY2, FDCSP, RBP1, TMBIM4, WBP11, HSF1, KRT15, TMEM214, CAT, LEPROT, SEC31A, SRARP, JMJD8, ATP5F1E, TMPRSS3, ZDHHC12, NEGR1, AGR3, SAA1, SCIN, RGS10, RPL23A, FBXW5, TFF3, SNTB2, LAMA4, MMP7, CDKN1B, SIAE, PPA1, PLD3, UBR5, ATP1B1, RPL8, DDIT4, PLAAT3, MTSS2, PISD, ZHX1, XAGE3, ATF3, KLHL21, SLC35B2, NIP7, SUSD3, RBM8A, SLC1A5, RNF217, ARHGAP21, CTSD, SF3B1, PDCD4, EIF4G3, WNT6, TRIM9, JPT1, FKBP3, BPNT2, SCGB1D2, FKBP10, CLU, MAP3K6, PRKDC, TUBA1B, MEA1, OGFOD1, S100B, CHMP2A, EPHB3, VCP, RAB4A, COTL1, P2RX4, PPIB, ITM2B, ACOX2, CSTB, LDHB, RAB34, FTL, TBCA, RPS27L, RTN3, NRDC, ASPH, FAU, MRPS34, RAMP1, LTAP1, ATP5MC1, PSME2, NR2C2AP, CLDN3, PAIP1, TRPC4AP, BCL6, GABARAPL2, PSMD9, CITED4, ALG1, RNF152, TUBA1C, PFDN2, RBBP7, NNMT, S100A2, RAN, TULP3, EEF1D, TUBB6, NDUFA2, SPRY2, S100P, SCRN1, CXCL16, CFL1, TAF2, USP5, CBX4, ENO2, ATP5MC2, CPXM2, SDC2, EFEMP2, PRDX1, EIF5A, ELAPOR1, CAPN2, CTNNB1, APRT, LYPLA1, CD44, FOXC1, RAC1, NAA10, C5orf15, SLC39A6, TSPAN4, NAXE, TPST1, RAB6A, PRSS21, KLK7, UBE3A, CPTP, MRPL58, PRR13, PSAP, CHD7, CHCHD7, NDUFS5, PRRG4, ROCK2, ATP6V1H, INTS11, TXNDC12, ISM1, TES, UQCRQ, KLF10, PBX1, SLC2A1, CTTN, SYNM, ARPC5, FRZB, GTF3A, MT-CO2, TRPT1, ENO1, MPC1, HSPB1, RAC3, ITM2C, EIF3C, PYCR1, PCMTD1, UBE2H, SLC7A8, PRXL2A, CD74, MTSS1, CXCR4, H1-2, EMP3, PTK7, FAM13A, GDPD3, RPL29, KLK6, STAT3, ANKDD1A, PIH1D1, ARHGDIB, SLURP1, TSTD1, SLC25A1, CLIC1, SRPRA, ACTR3B, COL8A1, LAMB3, GLUD1, TOB1, FKBP7, LY6D, EID1, ANTXR1, IFI6, TENT5A, VAPA, PADI2, DDOST, CDK2AP2, GPAT4, MAP2K2, ESYT2, PLAC1, GATA6, SMS, SOX8, CALML5, AARD, ELP2, RARG, RETREG1, RNPEP, HHIPL2, CDK4, ZNF7, ACBD5, VEGFA, CRAT, ARFIP2, IST1, EAPP, PON3, SND1, PPP1R1B, PLPP5, SNAI2, CPQ, KPNB1, KRT19, RTF2, PEX2, SCUBE3, TYMP, C1S, TM9SF2, ST14, CA2, CSNK1G2, SERINC5, CRIP1, ATP5IF1, KRT14, ITGB2, CDO1, ELOVL2, NAT1, TVP23B, ARPC3, GSTM3, DDR2, CRABP2, MEF2A, FGFR2, RARRES1, STARD7, MUC1, EFNA3, APLP2, SNORC, TASP1, MGP, WWP2, GPT2, SPCS3, ZNF146, GUK1, GATA3, ROPN1, CCN2, PABPC1, LRRC41, PPT1, ATP6V0B, CALM1, ALDH9A1, AP3D1, MAN1A2, WDR18, PCOLCE, PRMT1, IGFBP2, TRPS1, MDM4, NDUFB10, GADD45B, PHLDA3, EIF2S3, INTS1, HDAC1, SLC16A1, SIVA1, AIF1L, EIF4G2, EMC3, HNRNPA2B1, CDH3, CKS2, GAMT, THBS3, COL6A2, TMEM208, TSPAN6, RAB11A, HGH1, ATP5ME, DNAJB4, FAM120AOS, EIF5, NPM1, FDPS, NHERF1, LRRC14, CAPZA2, H2AC18, JAK3, EMP1, CCDC47, TMX1, CLTA, PLOD2, CYP27A1, ISOC1, TNFSF10, TMEM259, FDFT1, CCL5, SELENOP, CALD1, ERH, TMED10, TRIQK, GPAT2, ANXA2, S100A4, LIX1L, SOX6, CYREN, GLG1, PPP1CA, JUN, SMARCD2, SON, LAPTM4A, RABAC1, SPHK1, ST6GALNAC2, GPC1, MYL12A, CAV2, TP53I11, HLA-A, CXCL13, RNF7, SEC11C, CRIP2, UNC5C, ENTPD6, VGLL1, TMED3, SOD3, AKR7A3, KDELR1, SOCS3, CNIH4, ERRFI1, PGM1, S100A10, PKM, XBP1, SNU13, LAMP2, SLC39A7, SLC26A2, BICDL2, STT3A, DUSP4, TMBIM1, ANAPC11, PEG3, CREB3L4, CDKN2A, GOLT1B, ANXA5, LSM14A, SELENBP1, FOS, AEBP2, PAM, AGPAT2, PLEC, GANAB, XRN2, BST2, GAA, FZD9, ITFG1, DDAH2, ARFGEF1, LOXL4, ATP6V1F, SCNM1, HDHD3, ELF3, GABRP, NFATC1, BTG1, RAPSN, WFDC1, SH3RF1, CREB3L2, BAMBI, DHRS3, ID4, RERG, RBP7, PHPT1, PITX1, SEC63, MAP3K2, NFAT5, IFNAR1, DCAF7, PARD6B, AGR2, S100A16, COX8A, ARL6IP5, TRMT112, MZT2A, OSMR, SLC25A39, PAPSS1, GART, RNF24, CAPS, PLPP3, SPARC, HERPUD1, TMEM248, DDX41, CDC34, HAPLN1, ERGIC3, HINT1, CKAP4, MT-ND5, SSBP1, SDF4, UBE4B, JUP, TFF1, EDF1, SCGB2A2, YWHAH, HNRNPU, VPS35, CALU, CYYR1, HSPE1, SNRPE, FBXO32, PLOD1, CD24, HMGA1, STT3B, LGMN, LOX, PKIB, SLC22A17, RHOB, ARHGAP1, RPL26L1, DBI, RPN1, KHDC4, NAMPT, TMEM106C, LOXL3, HMGB1, C1orf122, BUD23, RAB25, TTYH1, TMEM45A, ARPC5L, DCTN3, UBE2W, ADK, SPSB1, HMGCLL1, GNPTG, COX6A1, CACYBP, LAD1, AKAP8L, EXOC4, EEF2, ATP1A1, GOLM2, APOD, SDCBP, RANBP1, PSMB4, ATP5MG, LRPAP1, GOLPH3, NHP2, P3H2, TRIB1, GUSB, UPK3B, CHPT1, CLIC4, PNRC1, PTDSS1, FOXC2, RPL35A, KDELR2, CAPRIN1, CTSA, VAMP8, H2AZ1, OSR2, GGCT, IFITM3, ZMYND8, SLC35F6, NDUFA1, NPC2, NDUFB4, TFCP2L1, TTC1, KLK5, TRIOBP, KHDRBS1, PTGR1, KLK10, MARCHF6, TM7SF3, SQSTM1, PYGB, AUTS2, HDLBP, CEBPB, PRR15L, ECRG4, MUC5B, CP, SUMF2, SNX5, FOXH1, HEXB, NOP53, FRMD3, EMC1, QPCT, UFD1, ZC3HAV1, HPCAL1, USP1, ATRAID, CALR, MCM4, MGST3, DNAJB1, CRABP1, TXN, SEC62, RPSA2, LAMA2, HLA-B, CYBA, CHD9, EIF4EBP1, ARPC4, ENC1, COPZ1, SERPINB6, S100A6, SET, KRT7, IGF2, MRPL15, ZFTRAF1, BCAS4, YTHDF3, PDE7A, B4GALT1, KIAA1755, P3H3, PCDH18, KRT16, PSMD4, RCN2, TM9SF3, CD164, GPC3, OLFML3, MZB1, EVL, DYNLT1, RBBP4, COL11A2, PNRC2, SCPEP1, HM13, TMEM230, KRT18, CDC42EP3, MSX1, YWHAZ, NDRG1, LAMTOR1, CAVIN1, ST3GAL1, C9orf78, RCN3, IGFBP7, PTOV1, RAB10, KCNK5, ANXA9, TBL2, LRRC8C, SPART, PAFAH1B2, EIF3E, EIF3H, VWA1, SLC33A2, LSR, NPDC1, RPL37, NTRK2, ID1, CLMN, GNAS, MRPL9, ADAM15, ESR1, MTDH, PEG10, NDUFA5, HMGN1, STRAP, GRIA2, KIFAP3, OAT, RBMS1, MDFI, CEBPD, RPL27, PRELP, CD109, RPL14, HSP90AA1, CDK2AP1, FIBIN, HSP90B1, COL9A3, TMEM141, MYADM, APP, CLTB, FNDC1, CCN6, CLDN7, CDH19, EPB41L2, TM9SF4, SCRG1, JTB, GABPB2, TPI1, EMILIN1, FBN2, RAB11FIP1, PDGFRL, TSR2, MBTPS1, POLR2H, ZCRB1, PSMB7, CPSF1, SDR16C5, AHCY, RPL7A, FSCN1, H2AJ, RHOBTB3, CRYAB, CSPG4, POMP, BIRC5, HID1, AGO2, SOX4, TRIP6, MXRA8, VPS72, BOP1, NPY1R, SAT1, MT-ATP6, TIMP1, BSG, RPS26, ITGB1, LY6E, SGK1, CPPED1, AMFR, MRPL40, TAGLN2, STMN1, P4HB, CDC42EP4, RRBP1, ID3, SELENOF, DPY30, XKR9, MAGT1, HAGH, CCT5, SUB1, NCAN, SRM, SNCA, TRIB2, PSMC1, PCBD1, MORF4L1, ACAN, IARS2, PIGT, TSN, SELENOW, PSME1, PDIA3, BOC, SPIDR, PRSS8, S100A11, LSM3, KRT23, TGS1, PON2, SNRNP40, PRKAR1A, TJP3, ABHD17A, SORBS2, FOSB, TRIM28, PPFIBP1, DUSP23, SPTAN1, PPIC, TTC39A, FOLR1, CDKN3, FGFRL1, CBR3, SLC44A2, ATP6V0E2, RPLP1, ABI2, MYO10, AXL, UBE2V2, RPL24, HOOK3, PTTG1, CRLF1, H2AC19, ATP5PD, TMEM165, MLPH, SCAMP3, SAP18, UQCR10, TRAM1, HSPA4L, PTX3, PRSS33, CSRP1, CCT2, ST8SIA1, AREG, P4HA2, PBDC1, ATP6V1C1, GFPT1, RCAN1, RAB11B, KBTBD7, COXFA4L2, IRX4, ADGRA3, DERL1, TMEM68, DYNLRB1, MAGEA12, KDM1A, HSCB, CALM2, MACROH2A1, COX6B1, ZFP36, RPL35, IFNGR1, EVA1A, OSTC, COQ4, MRPL43, RNF181, GPR143, DPYSL2, ERGIC1, VPS13B, CD47, MIA, ALKBH5, SCARB1, FAT1, OCIAD2, RTL8A, PIK3R1, MIDN, UCKL1, RAD21, ARMC1, ARL6IP1, IFRD1, MRPS21, PTCHD1, ZFR, PLPP1, STAU1, DNTTIP1, CD82, FNBP1L, EIF1AX, RPSA, BGN, C8orf82, LGALS1, TMEM205, TUSC3, CHRAC1, CKB, HYAL2, TNS3, PHF20L1, FAM3B, S100A14, NF2, RBM23, LTBP4, RB1CC1, PLOD3, RUNX1, TMUB2, METTL5, RDH10, IDH2, PDIA2, VAT1, MAFB, TPP1, POLD2, BICC1, PMEPA1, PPP1R15A, H3-3A, BPI, TCEAL4, MSN, MRFAP1, UBE2T, DPY19L4, MOXD1, H3-5, SFPQ, PLEKHB1, SCGB3A1, SOX11, ITGB8, CNN3, RPL12, RMDN1, JUND, HEBP2, BLVRB, STK3, MSLN, EFR3A, CLEC11A, TUBG1, CSNK2A1, SLPI, TMEM98, MRPL24, PDIA6, CIB1, COA3, NQO2, TPM1, RPN2, SERPINH1, SDC1, NACA, ICA1, COX6C, LDOC1, TPD52, VKORC1, RPS5, QKI, SYAP1, PLXDC2, RTRAF, CCDC80, POTEE, SF3B3, EMID1, BEX4, ATP6V0E1, DOCK7, NDUFA8, EPCAM, TIMP3, SEPTIN9, ANKH, PDIA4, MTPN, RPS20, SH3PXD2A, CD248, SERPINA5, CYBRD1, SLC39A4, C3, SCCPDH, TCEA1, EIF3CL, PGRMC1, ARSJ, LYPD3, ATP6V1G1, ABRACL, LAPTM4B, PSMB3, SLC5A3, DYNC2I2, SELENOM, RPS3A, CANX, WNK1, TMEM59, NANS, BNIP3, CD81, ZFP36L1, BRK1, HSPG2, FMOD, MRPL55, SRP14, CHADL, MFAP2, NR4A2, HNRNPH1, YIPF2, STK17A, VPS29, KLK11, ATP5MJ, BASP1, PLAG1, PFN1, COPB1, COL2A1, HLA-C, NFE2L2, HSPA6, IFITM1, PRPSAP1, FLII, NDUFA12, NDUFC1, ILF3, CD320, MRPS7, EIF1, KLF5, PRSS23, ATP5MK, NRSN2, PUF60, SQOR, SLC38A1, ZNF12, TMEM176A, SERPINE2, NFIC, RPL7, PSCA, COL6A1, NUP93, DHRS7, SYNGR2, MEF2C, EBP, TUBB4B, PYGL, COPS3, PDCD5, PCSK1N, PDXDC1, GTPBP4, TACSTD2, SHC4, UBE2L6, RPL19, RFLNA, APMAP, FAM3C, RPS2, KLF2, IGFBP4, SYT8, GALNT6, SLC16A3, CDH1, SLC27A6, GPX7, HSPA5, ISLR, LAMTOR2, ANKRD11
Column: jci-134-164227-s199.xlsx-J53353_SS2-gene

Genes (1591): TMEM63A, NEDD9, WDR43, SDHD, CSNK1D, RAB11FIP1, TM7SF3, CRYAB, UBE2W, MT-CO3, APOD, NOP56, HDAC1, COXFA4L2, RPS12, PDK3, NANS, FAM168B, PYGL, HSPA9, WRNIP1, DNAJC4, DEGS2, SGK1, MRPL39, EHD2, H2AC18, FAM162A, CALU, MAP3K8, C1GALT1, RAB11A, GTPBP4, MMP2, MT-ATP6, CXCL2, COTL1, DERL1, CD59, GSDMC, DHCR24, PLSCR1, HEXB, MRPL40, RCHY1, AP1M2, SEM1, MEST, NQO2, C11orf86, THOC1, ERBB3, NUDT16L1, FOSL1, FSTL3, ANKRD28, IFITM1, OPA1, NPAS1, MAPK8, ELF5, CLDN10, TP53I11, KANSL2, ELP2, PTGS2, NAAA, MYBL1, TCEAL4, IFNGR1, WFDC2, R3HDM1, AKIRIN1, CALML5, CYP24A1, TMEM205, RALY, GLB1, LIX1L, SLC39A6, SBDS, POLR3C, LDHA, MACF1, BAG2, NOLC1, MYCBP2, CNOT11, RFC2, DLX5, NOA1, NT5DC3, ARF6, MUC5B, G3BP2, DCK, RAF1, GDI2, SUSD2, CNN3, TMX1, PDS5B, CCN2, RPL19, H1-2, PPP4R3A, PRSS8, CRYBG1, ATP5MC3, ARMC1, ROMO1, XRCC6, KRT18, OSR2, PUF60, SRARP, RPL24, KRT14, YRDC, RNASE1, BACE2, CAMK1D, TMEM175, SPINT2, CAV1, EXOC5, HGS, MRPL24, CRIP2, TESC, PLEKHH2, FGFR4, CDC42EP1, SND1, SMIM22, BZW2, TUBA4A, NCK1, PEBP1, GRN, HNRNPF, YIF1B, STUB1, NIPSNAP2, CRABP2, TTYH1, C1R, MAP3K2, PRSS21, COMT, SYPL1, SEPTIN11, DTX2, RPL29, CYB561, ADGRE5, PABPC1, PSAT1, PLPP2, SLC35F2, BASP1, BTG3, VCPIP1, PAICS, ANKRD17, IER2, RGCC, ZNF706, SEC11C, TNFSF10, SDC2, UBL5, SUSD3, EIF3E, VGLL4, KPNA2, TM9SF2, CAPZA2, MAFF, RPL36AL, GSKIP, PDLIM7, LY6E, TXNRD1, FBXL6, PVR, GTF2H5, ATP6V1C1, NAT1, SP3, MIMS2, DNAJB11, PGM1, FBL, SSR4, CMPK1, INSIG1, OSBPL9, ELAVL2, SEC13, LARP4B, CXCL3, SGMS1, NPAS2, NAT10, CDC123, AEBP2, MLPH, ISOC1, ETNK1, LOX, MCM7, POR, PPP2R5E, SGK3, SYAP1, COMP, TUBB6, CUL4A, UAP1, ATP5MC1, EEF2, PHACTR4, SEC23B, PPP2CA, GJA1, C8orf33, ARRDC3, MFAP2, AGFG1, LPP, SOWAHC, CHRAC1, GGCT, EVL, PIEZO1, IFNAR1, HILPDA, SSR1, IFITM2, CGREF1, CDCA7, MSRB3, KRT6A, H4C5, PSMD1, PFKL, COL1A2, ERRFI1, GNB4, YIPF3, EMP1, RDH11, TPM2, ACTN1, ATF3, RPLP0, TBL1XR1, ANXA5, TMEM170A, FANCD2, SLC25A39, HMOX2, CNP, LSP1, CHMP2A, MMP7, TSR2, UBE2L3, RCAN1, TOR1AIP2, SMC1A, SLC11A2, H3-3A, MT-CO2, PLEKHB2, TMEM258, LIF, SRPK1, ALDOC, TM4SF18, MFGE8, HSPB8, CXADR, SELENOW, SPTLC1, CRTAP, GSTO2, EFEMP1, SEPTIN4, AK3, TONSL, TAGLN2, HAPLN1, TCTA, SUMF1, ZNF7, CAT, ZNF146, HMGN4, ARPC5L, PLS3, TIMP3, CCNI, BMPR1B, CLMN, SLC39A8, RRS1, NAPRT, MRPL3, RRAGA, ITGB4, UFD1, CA2, CXCL8, SELENOH, H4C3, AZIN1, YY1, LDHB, YWHAZ, COMMD5, REL, FUBP1, PDCD10, CPSF1, CYC1, ZG16B, RIOK1, PLAUR, NCOA7, ISOC2, TBC1D8, RPL9, TLE5, TMSB10, RGS16, PRDX1, LTBP4, STAU2, GALR2, C8orf82, SLC44A2, RPL35, GDF15, MTAP, CCNG1, CRISPLD1, FAM120AOS, MKI67, H2BC5, PPP2R1A, DYNLT1, TMA7, GFM1, GATA3, GNG12, RPL22L1, ESYT2, CALCOCO2, CLU, MT-CO1, TSC22D2, SYNGR3, PCNA, MTSS1, BTF3, ROCK2, POMP, CPE, SEPHS1, ACAT1, ISG15, CXCL13, CNN2, SERBP1, DHTKD1, ACADM, IL6ST, GEM, SLC27A2, ATP13A3, PCOLCE, LAGE3, ENDOV, IGFBP2, LDLRAD3, ESX1, NUP93, MPC1, ANXA1, FBP1, STK3, PSIP1, EPRS1, HINT1, CD320, B3GALT6, UCK2, FAM107A, PRDX2, IGFBPL1, IL18, RUFY3, ANTXR1, SELENOM, TFF1, MUC1, MOXD1, TLE6, CRABP1, NDRG2, CSE1L, RND3, FKBP9, MAFB, FBLN2, EREG, EIF5B, PRRC2C, DAB2, NQO1, HSF1, ACAP2, ENOPH1, PPP3CC, S100A9, SLC34A2, PRDX3, UCHL1, BUB1, MPZL2, FBXO45, CAV2, HSPE1, ADAM15, FKBP10, TMED3, AMIGO2, GABRP, HLTF, TAF2, CD9, HEBP2, SOAT1, EEF1D, PTBP1, DESI2, HOMER3, RHEB, HDLBP, TSR1, LDLR, TNFAIP2, TMEM65, COL4A2, PPP1R8, GFOD1, SMOX, PSMA6, OPTN, CCDC88A, UQCRH, PSPC1, GLUL, VGLL1, YIPF2, PNP, KLK6, NSD3, CANX, PRICKLE1, NDUFA8, CCNA1, PRDX5, SLC39A4, TSPAN4, GOLGA4, EIF4G2, AGO2, RELL1, SYNE2, CPT1C, SRP72, PNMA1, SCARB2, TPST1, PRPH, SSNA1, KRT15, CSRNP1, KRT5, RPS6, ERG28, CRIP1, APMAP, COCH, RPS3, ITM2B, KRAS, RTL8A, MYADM, LGALS3BP, BPNT2, LRPPRC, TPM4, ANLN, PHLDA1, MARCHF3, CCS, PGM2L1, KLK10, RPUSD3, S100A6, RPS27L, DDIT3, ETNK2, SEC61B, MBNL1, MSMO1, SMPD4, RELB, CCT8, NDUFA2, SDF4, FNDC3A, SLC16A1, NCAM1, CUL2, TSC22D3, TMEM70, CHI3L1, RUVBL2, H3-5, KTN1, LSG1, MEF2A, RFC4, EXOSC4, PPT1, CTTN, HSD17B12, TOPORS, NDUFA1, HEXA, BHLHE40, MDM4, RPS7, ARHGAP1, H2AC19, ROPN1, IMP4, POLR1F, PTDSS1, PI15, B2M, TRIP6, MRPL55, COPZ1, CD63, SF3B5, SRM, ACSL3, TNFRSF11B, ETV3, UGDH, TSPYL2, HMGA1, ANP32E, EIF3B, EFNA1, MISP, STAU1, MSN, SDAD1, ZNF165, SSU72, HSPB1, MRPL15, LPIN3, LARP4, PTX3, SHARPIN, UBR5, HNRNPA1, POTEE, MRPL51, SOD2, PPP1R15A, VSNL1, PSME2, ETHE1, COPA, PKM, ARFIP2, RNF19A, TMSB4X, RAMP1, ATP6V1F, EDN1, SAE1, ECT2, SYK, PTN, SLC30A3, DYNLRB1, MCL1, HMGCS1, MRPL41, VAMP8, FGFR1OP2, KLK5, BUB3, CEBPB, MYO6, SOSTDC1, ID3, SORBS2, KRT8, EIF2S1, LTA4H, SHMT2, SLC4A1AP, RPS15A, PBK, SELENOT, ZNF574, CYB5A, NOCT, SNF8, COPS5, NRAS, BCAP31, CAPRIN1, RPS14, PROSER1, SDCBP, TNFAIP3, TMEM68, BOP1, IDH2, PLA2G4A, PON2, IFNGR2, JKAMP, SUN3, BIN2, RAB3GAP1, NDUFB3, PGM2, TBL2, HNRNPAB, ASAP1, VIM, P4HA1, TBCA, FLII, UBA52, MSH2, PLAU, SCEL, GGT5, SCAF11, VDAC3, RASGEF1B, EFR3A, NDUFB4, SFPQ, BCL3, LAMTOR2, AXL, RBM25, TGFBI, CDH11, METTL26, COL1A1, ENO2, EBP, LAT2, ATP5F1E, PTPN12, RNF181, CHCHD2, DDX27, MDH2, TRIB3, KLK7, MYL12B, STARD10, FKBP1A, HAGH, CD47, DCTPP1, SYNE4, NCSTN, GEMIN7, MAT2A, KRT80, ATP1A1, ACADVL, LRP12, GNA15, SERPINB5, TRAPPC6A, LMNA, MAP3K20, THRAP3, ECHDC1, LIMS1, ARHGDIB, EIF2S3, IARS2, ATG5, PAM, VCP, GOLIM4, SDC1, ZNF217, HGH1, SERPINA5, PPIF, AQP3, PARD6B, TFCP2L1, PIAS3, GSDMD, MAF1, ALDH2, RASIP1, R3HDM2, SCIN, SELENBP1, RER1, CD44, PRKDC, ASPH, FN1, PPP1R1B, GPI, ARFGEF1, EDIL3, PAFAH1B2, PTK2, LNX1, SLPI, SYT11, ADCK5, ATP5PB, SMARCA1, CAVIN1, ERGIC1, ANXA7, FSTL1, STAP2, RCL1, FSD1, EIF3A, TCF4, SMARCC1, VEGFA, GAPDH, RABGAP1L, TCEA1, PDE4DIP, DNAJA2, RRP7A, KHDRBS1, MTPAP, FYTTD1, RPL37A, NUP54, FAT1, PSMB6, HNRNPDL, UBA6, CSNK1A1, MRPL18, PPM1G, STT3B, ATP5F1B, UBE2V2, OBSL1, TXN, S100A14, WEE1, LCN2, COMMD2, RPL34, ARLN, COQ4, MTDH, TOR1AIP1, UBXN2B, C19orf53, SAFB, MRPS21, LOXL2, EIF4H, IGFBP3, TUSC3, LRPAP1, PEX2, RPS20, ARHGEF12, DENND3, HNRNPD, TJP3, SAR1A, CCL2, MRPL58, ETS2, GPAA1, RBMS3, PDXK, BGN, TADA3, FABP7, PDLIM5, RPS23, SORT1, UBA2, INTS10, RNF139, EMP2, MAGED2, CD83, C6orf62, TIMM17B, CTSC, CTSB, C1QBP, SLC35F5, CYP51A1, MEA1, MVD, SAV1, ZNHIT1, PRNP, IQGAP1, UHMK1, CDS2, ILF2, PSMC5, ATP6AP1, TMEM176B, BEX4, SCGB2A2, CYP27A1, NOC2L, TMEM134, PTGER4, ME2, ACTN4, PITPNB, NIPA2, SLC1A5, NOP53, GPR161, CD82, RBIS, APP, FADS1, RFC3, NDUFB7, SLMAP, CYCS, UQCR10, TUBA1B, GLUD1, NUPR1, GRWD1, ARSJ, ENO1, LYPLA1, ZHX1, UQCRFS1, DLD, ATP5F1C, GAL, ISYNA1, PLOD1, BCAS4, SLC7A5, MUC2, GADD45B, RPL7A, PPP4R3B, CNPY3, PLXDC2, GNB1, KDSR, HMBS, TRIM44, RCN3, USP1, CORO1C, CDKN2A, IL27RA, AGR2, YWHAB, MGST3, CASP3, EWSR1, RPL23A, ICMT, GATM, GPRC5A, PYCARD, POLR2D, TES, DHX9, CHPT1, STARD7, ETFB, COLEC12, UBE2J2, DNAJC9, DCUN1D5, NINJ1, SCGB1D2, ATP1B3, SKIC8, ARHGEF1, CCND1, ITPA, SLC7A1, NCBP2, SLC35F6, ATP5MK, NENF, HSPA2, SNX7, SIVA1, DONSON, MTCH1, ATP6V1H, COA3, RRAD, KRT81, LRRFIP2, HLA-B, FOSL2, CREM, SERINC1, SFRP1, NDRG1, COX6C, NUP62, PPIA, LAMTOR1, PRSS23, CEBPD, GUSB, CHCHD7, IGFBP4, WBP2, SMIM19, HENMT1, DPY30, RAI14, ARL8B, HAPLN3, EBPL, DIPK2A, DCAF13, EGR1, EIF4EBP1, IFRD1, CTSD, ITGB1, TFAM, LYN, GOLT1B, FTH1, ADD2, TRAM1, LAMC2, SPPL2A, SPTBN1, BIRC2, QPCT, PDLIM1, PLOD2, SMAGP, ARF5, KLF10, TUFM, TWF1, PXDN, STOM, WDR45B, NACA, IDI1, AKR7A3, ELOC, DAD1, CADM1, KPNA3, KLF4, TUBA1A, GRK6, HNRNPK, ECHS1, MXD4, NUDT15, YTHDF2, MCMBP, RCC1, SMARCD3, EPCAM, GUK1, CAPZA1, VCL, TUBB2B, BLVRA, ADK, MAT2B, SOX4, WDR41, GFPT2, FZD6, GOLM1, SUPT16H, IGFBP7, CKB, COPS7A, NMRAL1, DBI, CREB3L4, RPS18, TNPO1, DPYSL2, MFSD1, MIEN1, CPSF6, GMPS, COPB2, TSPAN1, PFN2, TMEM165, RPL7L1, PYCR1, NPDC1, QPRT, UQCRQ, PPP1R2, TGFB2, SLC36A4, HACL1, STMN1, RRM1, MSLN, DARS1, ANKRD37, MAL2, MT2A, PISD, CSDE1, PPHLN1, LMO4, OXR1, TRIB1, SIX2, TMUB2, ZNF22, NR4A1, ARL4C, LITAF, PKP1, SMIM14, WRAP73, MAP4K4, COL3A1, HNRNPR, MRPL12, ACP5, AGR3, TMBIM4, RPL41, IRAK2, NOL9, MGLL, LACTB2, GNAI3, USP14, PLIN3, RPL6, PCMTD1, TSC22D1, UTP4, ELF3, WNK1, PPP4C, PLAA, PSMD7, SPIDR, TTYH3, ABRACL, BSG, SKIL, TRPS1, USO1, INTS4, SLC9D1, USP54, FST, CBX5, SLC38A1, ATG101, KLF5, SUCLA2, RPL7, ZEB1, PSCA, ATP6V0E1, OXSR1, KIF5B, CTNNB1, ELANE, GNAS, CXCL1, WASF2, LGMN, CDC42EP4, ATRAID, NUDCD1, FAM3C, NUCB1, TPD52, PALLD, HNRNPU, STRN4, BCL7B, HSCB, FAHD2A, PCSK1N, PSMB7, GART, LRRFIP1, RPL11, SLC16A3, ZC3H12A, ATP5MC2, NFIL3, C1QL1, RARRES1, DDAH1, S100A11, CCAR1, SLC25A32, SGCB, INTS13, IFI6, HSBP1L1, CCT6A, F3, OST4, CA8, OSER1, RAD21, GALNT1, ASPM, GGH, ATP5PD, UQCRC1, FDCSP, COX8A, SNCA, ALYREF, LIMCH1, GRSF1, RPL39, RECQL, NDUFC1, ECRG4, CTPS1, MRPL14, BIRC3, PPP1R1A, PPAT, WWTR1, MRPL27, COBLL1, C1orf198, PFKM, GLG1, GPATCH4, PHPT1, RB1CC1, PDHB, CPNE8, FBLN5, NETO2, TSN, AEN, MYO10, DNAJC1, CRYZ, SYNCRIP, ACTG1, CDH1, CD55, H2AJ, PLPP5, HNRNPM, DNMT1, FRZB, GTF2I, NFIB, ATOX1, MKRN2, RPL8, NAMPT, FZD9, CST3, MT-ND4, COX6A1, CYRIB, CDH3, ODC1, BICC1, AKR7A2, PMP22, UBE2L6, MFSD12, EDF1, CHMP3, CFD, THBS3, VHL, NBN, THEM6, ADM, RPL13, NIPAL3, SCN2B, BNC2, ELN, DDR2, SPAG1, LGR6, TMEM141, ZNF281, GPN1, OAT, KARS1, PNRC1, ST6GALNAC2, BRD2, ATP6V1G1, SMPDL3B, DGCR6L, ABCC3, APOE, STAT3, COL9A3, PRR15L, NSUN5, PPP1R7, CTSL, SUCO, VPS28, CDC25B, PAIP1, FXYD5, CCT3, MYC, POLR2B, COQ2, LMF2, RDH10, RPS28, NMD3, ESR1, S100A16, ERBB2, SQLE, PMEPA1, SNX3, VOPP1, CXCR4, RCC1L, SLC38A2, ZWINT, TMEM248, GPSM2, TFF3, LMNB1, VDAC2, ATAD2, NDUFS2, CDV3, PSME1, TBC1D1, MRFAP1, CDKN2B, MRPS34, CD24, VCAN, SERF2, CAP1, SH3BGRL3, HSD3B7, SMC4, NADK, SPDEF, TENT5A, EIF4G1, PUM3, RPSA2, KLHL21, LSM14A, RAB2A, LRRN1, MTHFD1, HIPK3, SYT12, ANXA9, KDELR1, KCNN4, AKR1B1, EIF3H, ACOX2, TUBA1C, PTGIS, EED, MCM4, ANXA3, LTBP1, RPSA, ALDH9A1, CTSZ, HNRNPA2B1, ACTR3, INTS11, SCPEP1, PAPOLA, ALDH1B1, WIF1, MRPL37, WDR33, TSEN34, TUBB, DNAJA1, SDHA, ARPC5, TARDBP, TWIST1, EAPP, XRN2, VWA1, TRMT11, GSTM3, PIM3, RRBP1, PYGB, DNAJB1, EIF4A3, ARHGAP22, ANKRD35, SEC63, MANBAL, UBE2J1, PHF20L1, INTS1, GYG1, PMAIP1, SLC35B1, ZC2HC1A, RTL8C, SUB1, AHSA1, ATP5MJ, MELK, SELENOF, TRIOBP, CDC42EP3, CSRP1, BAG1, FASTKD4, ZFP36L2, CERS4, RACK1, NFKBIZ, CS, G3BP1, AURKAIP1, EIF3M, BAZ1B, PPIG, ANXA8L1, SEC31A, TRMT112, VPS35, NDUFB10, RNF149, HSPH1, COPS9, ARRDC1, TXNDC9, NUCLEOLIN, RPN1, RPS4X, ATAD3A, EML2, CLIC4, DPM2, TUSC1, MLEC, NR4A2, COL6A2, FUS, RNF26, SCGB3A1, AP2M1, ANKRD30A, CRELD2, ZFP36L1, QRFPR, RECK, PDE7A, PSMG1, BIRC5, IFRD2, CYB5R3, YIF1A, HID1, SPON2, STEAP1, WDR77, PSMD2, COL8A1, MZB1, FBN1, SUMO3, TK1, HSD17B10, P4HB, SERPINI1, GRAMD1A, CSRP2, TMEM43, MTMR2, TPD52L2, LAMC1, AKT1, TGS1, RPL12, SPRY2, LSM1, NAXE, CTHRC1, RACGAP1, TOP1MT, MRPS5, USB1, EFTUD2, TUBB2A, SAT1, BTG2, COPS4, S100A2, PEX13, CPVL, KRT19, KLF6, NPLOC4, EIF2A, POLR1G, GFUS, LYPD3, PNPT1, WLS, PFDN5, DEK, PLAAT4, ITGB8, KRT16, ATP2C1, FARP1, EMP3, SDF2, RPS15, NT5E, NFKBIA, CALB2, TMC6, RPL32, NNMT, SRP14, ATG7, CCT4, TSPAN12, BMP7, DHRS3, SNRPB, GJB2, CLDN1, TXNIP, HDAC2, DPH2, SLC39A14, SIGMAR1, ABL2, NPW, EEF1A1, MARCKS, TSTD1, SEPTIN10, TM4SF1, OCIAD2, FAF1, TMEM176A, USP10, CHD7, HSPA4L, NIPSNAP3A, PRMT1, DHX15, KLF2, LAMP2, MGST1, NBL1, DDX5, DGAT1, PFKP, MGP, MAGEA3, TPD52L1, PAK2, TRA2B, DIMT1, ICAM1, STXBP1, RPL10A, DUT, UBE2E2, SLC52A2, PSMB3, FHL2, SPART, POLD1, IER3, ID2, PSMB4, ARPC1B, ELOB, CYBA, PSMB1, LAPTM4B, MCM6, S100A4, ZNF677, AZGP1, FAU, KRT7, PLAAT3, ATP5ME, RHBDD2, ERCC3, ANPEP, GPNMB, PLIN2, LSR, NPY1R, CCN1, EZH2, RIPK2, RNF168, ZBTB10, PQBP1, IL1R2, YTHDF3, ACTB, UBE3A, EIF1, METRN, TMEM123, NDUFB11, XBP1, GCLM, HCFC1R1, WDR3, FBXO32, NHERF1, SPTSSA, MAP1B, S100B, COPB1, TFDP1, NCOA4
Column: jci-134-164227-s199.xlsx-HCI010_SS2-gene

Genes (94): FTH1, RPS27L, NAXE, STRAP, AREG, S100A10, CAPN1, NDUFB10, UBE2L6, SQSTM1, GABRP, MT-CO2, CCND1, MRFAP1, SUB1, NICOL1, DYNLRB1, DMKN, MGST1, SOD2, IFI35, MIEN1, PLAAT3, SEC62, OPTN, CD59, ATP5MK, FST, DUSP1, PLAAT4, COXFA4L3, CRYAB, RBBP7, HAGH, ELF3, IL32, EFNA5, RARRES1, ZFP36, RAMP1, CHMP2A, MRPL24, SELENOM, S100A11, CDK6, NHERF1, HLA-C, WFDC2, TMSB4X, LAMTOR1, LGALS3, PSMB8, TMBIM4, GPRC5A, RTN3, ZG16B, NFKBIA, HLA-B, MGP, CREG1, LAMP2, FDCSP, S100A14, ATP1B1, BLVRB, KRT19, ATF3, SDF2, LAMTOR2, HLA-A, IFI6, CD47, PSMB3, DSC2, DSP, CD9, NDUFA1, NUPR1, MMP7, FOS, COX6A1, ATP6V0E1, HLA-E, TAP1, CISD3, B2M, KLHDC7B, OCIAD2, MPZL1, UBC, COA3, PHGDH, ROMO1, ZCRB1
Column: jci-134-164227-s200.xlsx-Sheet1-low_overlap

Genes (22): ARPC5L, AGPAT2, GUK1, H2AZ1, GTF3A, RAB25, DYNC2I2, CLDN3, TXN, BSPRY, PAXX, LTAP1, HMGB1, CLDN7, GFUS, MACROH2A1, ATP6V1G1, HSPD1, HNRNPA2B1, HSP90AA1, CRIP1, TPT1
Column: jci-134-164227-s200.xlsx-Sheet1-moderate_overlap

Genes (139): VIM, CTHRC1, RPL14, ASPH, APRT, CYC1, LAPTM4A, GJA1, RPL13, VPS28, RPL7, RPL37, DCTPP1, MYDGF, APOD, PRKDC, SRM, P4HA1, PKM, GGH, PYCR1, RPS3A, S100A4, TPD52, BSG, PGM1, P4HB, SPHK1, NDUFB7, RABAC1, TTYH1, NR4A1, NDRG1, NDUFA13, RPS20, PRPSAP1, GPAA1, RPL32, IDH2, PCOLCE, TUFM, FTL, CLU, UQCRC1, IGFBP7, PRDX4, SLC16A1, RPLP1, CYBA, CITED4, MUC1, TMED10, CDKN2A, CCDC124, PRDX2, GPX4, HMGA1, CD320, TRPS1, LAPTM4B, DPYSL2, FBXO32, NDUFB9, CYP27A1, AQP3, ETHE1, EIF3H, MTDH, LDHB, TIMM13, MAF1, ECHS1, RPS5, COPS5, BGN, LYPLA1, RPN2, LY6K, MFAP2, SDC2, RPL8, MDH2, UBA52, CHCHD7, AURKAIP1, NOP53, AHSA1, RCN3, PPP1R1B, ISYNA1, CEBPD, CFD, RPSA, MDFI, CD81, EXOSC4, SLPI, UQCRFS1, RACK1, MSLN, COXFA4L2, RPS2, FBL, EIF3E, ENO1, CCDC88A, EBPL, ACTG1, AP2S1, EIF5A, RPS3, SLC16A3, SELENOW, TUBA1B, COL9A3, SHARPIN, BLVRB, MRPL15, TMED3, TSPAN4, FABP7, STOML2, C8orf33, RPS6, TPM2, PPIB, IFITM3, PLOD1, EEF1D, FCGRT, YWHAZ, FZD9, EMP3, ZNF706, MYL12A, TRAM1, UBE2S, SLC39A4, MRPL12
Column: jci-134-164227-s200.xlsx-Sheet1-high_overlap

Genes (546): XBP1, ARPC5, CXCL2, MRPS23, SCRG1, C3, CYBC1, CCN1, EEF2, ERGIC1, NHP2, SERPINA5, GDPD3, MRPS30, FAM3B, MRPL58, HLA-C, P4HA1, CAV2, EFHD1, MFAP2, YBX3, SF3B2, ESR1, TFDP1, SLC50A1, CD63, TIMP4, APOE, PSMA3, TTC39A, SUSD3, RPS8, COASY, SLC39A4, CTSF, WIF1, LRRFIP1, PLAAT4, COMP, ATP6AP1, S100A6, SERPINE2, CTSA, ACTG2, SNAI2, RPL28, EEF1A1, NDUFS5, TIMP3, PBX1, SLPI, NINJ1, HID1, NPC2, ECRG4, ETNK2, S100A16, RPL11, ALDH9A1, PRNP, CALCOCO2, SDC4, FMOD, BOP1, MT2A, RPS10, UBC, RPL31, MSN, RPL34, LY6E, PAPSS1, HACD3, SDC2, RPS25, TUBB6, RPL32, RPL10, TSPAN13, BID, CLIC3, CEACAM6, PFN1, IFITM3, CYP24A1, RAD21, CKB, RPL7A, HAGH, CCN2, CDKN2A, PTMA, RPL7, SYNGR2, AKR7A3, TRIM29, RPL26, DHRS7, CCDC47, CPQ, LLGL2, HAPLN1, RPS2, PTX3, GSTM3, NSD3, CD44, IMPA2, SLC22A17, GABARAP, MRPL10, GPNMB, RCAN1, PSAP, COL2A1, APP, ROPN1, NR4A1, HSCB, TPM2, CRLF1, ASPH, CRELD2, TSPAN1, FBP1, CENPF, TMEM123, DLX5, RAB2A, RETREG3, STMN1, THBS1, RACK1, SNORC, CLTC, DHRS3, SPDEF, PRSS8, SMOC1, ELANE, EIF1, LETM1, PSMC6, TM4SF18, TAGLN, RPS17, SRM, CA12, DBI, PFDN2, QPCT, STARD10, RPS14, GALM, MBOAT2, MT-ATP6, DPYSL2, PRR15L, MSMB, FBLN5, EIF4B, CLU, PSMA6, CMTM7, PFN2, S100B, RPLP2, RPL5, VIM, CYBA, ACADM, PRKDC, MAP4K4, UCP2, PLD3, LCN2, SNU13, RARRES1, LEO1, GSTP1, A2M, ENO1, SPOP, HSH2D, CDH1, RPS27, SFRP1, KRT18, MDFI, IFI6, DALRD3, CXCR4, FAM234B, LY6D, RPL36, CXCL13, TMSB4X, CSTB, ZFP36L2, EZR, PLPP5, UBE2S, PRELP, SAA1, CAVIN1, S100A4, AUP1, MRPS7, CGA, BLVRA, PTTG1, KPNB1, UAP1, PER2, GALNT6, PLAU, EPHB3, COL11A2, SPINT1, IGFBP7, DUSP4, MSLN, ARHGDIB, MGP, SLC35F6, CFD, H4C3, RPL35A, RPL19, GNB1, ISLR, TMEM147, RPS19, CDH3, KRT23, CYB561, PTGES, CHI3L2, NANS, RPS13, CAPS, IFI35, DDIT4, KRT15, HLA-B, TUBA1B, CANX, CRAT, FRS2, RPL23, RPL37A, EAPP, ERRFI1, NFKBIA, SCPEP1, DEK, PDCD5, LDHB, CLDN10, FSTL1, NUPR1, IGFBP2, BMPR1B, CEBPD, TOB1, MAGEA3, NUDT19, ITM2C, ANXA1, XRCC6, EIF3L, LALBA, SLC39A6, AQP3, NHERF2, RPL23A, CRIP2, KLF5, SH3BGRL3, BAMBI, FBXO32, SLC44A4, FXYD5, VMP1, RPS24, CXXC5, CTNNB1, GPC3, S100A14, RDH10, ATP6V1G1, SLC35B1, TMSB10, PRDX4, DNPEP, CERS4, RAMP1, YWHAZ, CHP1, GALE, MT-CYB, SCGB3A1, SHISA5, RPS20, COL9A3, BGN, TRIB1, LYPLA1, RPL36AL, TENT5A, SORBS2, PFKP, TRAM1, GATA3, STS, TXNL1, RPS3, ACP5, RPS9, KRT6B, COX4I1, SUSD2, RPL27A, MGST3, ELOB, KRT8, RPL6, PPP1CA, NAT1, BLOC1S3, CD81, GGH, TXNIP, DCXR, VDAC1, YTHDF2, TMX4, PABPC1, SELENOM, RPL37, RPL18, RPS23, CAV1, ZG16B, CRABP1, PAM, RCN3, FTL, FKBP9, SLC7A8, RPS3A, CKS1B, ELOVL2, BSG, SRARP, ANKRD30A, SELENOW, RPL29, TSPO, P4HTM, RPL13A, NPM1, PDIA6, NDRG1, YWHAB, GPS1, AGR2, MCM4, IGFBP3, HSPA2, ST6GALNAC4, CXCL1, TUBG1, RPLP1, RPS18, RPS4X, PDZK1IP1, KRT17, DYNC2I2, GRB2, SMIM14, CCND1, COX5B, PSMC5, C1orf198, UBE2L6, ITGB8, CD24, MIA, SYNM, TMEM205, MIEN1, LGALS3BP, FN1, RPL24, PLOD1, CORO1B, RPS15, CEBPB, MYC, NDUFA11, GNAS, CEACAM5, CREB3L4, TM4SF1, CAVIN3, GLG1, CLDN7, RPS7, PPP1R1B, ZC3HAV1, CRYAB, SYT8, RPL13, MFGE8, LAMC2, RNASE1, PRSS23, CTTN, ANXA9, PPIB, CITED4, AFF3, ELP2, EIF3E, RPL3, FBXO2, DAP, CNN3, GDF15, PHGDH, S100A2, SYNGR1, ST6GALNAC2, UGCG, CLDN4, RPS5, LGALS1, TACO1, PNRC1, NECTIN2, S100A11, CHCHD7, PDIA4, TNFRSF11B, PMP22, RPL35, SCCPDH, USP22, AZGP1, GPRC5A, ID4, TCEA1, RPS27A, H3-5, SDCBP, TUBA1A, ROPN1B, MUCL1, USP1, GPX4, EMP2, AARD, ACTN1, RPS12, TFF3, UCHL1, FTH1, S100A10, MOXD1, SERBP1, ELN, NPDC1, RPS6, TTYH1, RPL18A, DUSP1, CALD1, C1R, CENPW, ANXA5, PISD, RPS11, NDRG2, CHI3L1, RPL30, COL9A2, FST, AGR3, RPSA, SPHK1, SLC61A1, ACAN, PLAUR, NHERF1, PTN, GAL, RPL14, NUBP2, RBP7, STUB1, YIPF3, HNRNPU, GART, ACTR10, H3-3B, RPS16, DEGS2, CTHRC1, CYP27A1, YBX1, TM2D2, COTL1, INTS1, SCD, MIF, TSPAN15, TMBIM4, MDK, APLP2, ATF3, CALU, POLR2F, MLPH, RPL12, TFF1, ANP32E, CDC20, ARRDC1, RPL10A, PSCA, RPL15, KRT19, PKIB, IFITM1, PCSK1N, IGF2, ACTA2, VKORC1, CD59, BPNT2, TMUB2, PGM1, RPL8, ANPEP
Column: jci-134-164227-s201.xlsx-Epithelial-like-gene

Paper: PMC11364385 (part 10 of 11)
